Source: Rummagene, which extracts columns of genes from supplementary tables. Genes are given as human symbols even where the study used another organism, and not in the table's order.

Genes (7): ACSL6, CDC42SE2, CSF2RB, DTNBP1, IL3, RAPGEF6, RGS4
Column: v1.xml-Table_1-Unnamed_3

Paper: PMC2746913
